Paper: PMC11494122
Gene lists read by software from the paper's tables and supplementary files (Rummagene). Names were converted to human gene symbols, whatever the organism studied; row order is not kept.

Column: 41598_2024_75020_MOESM2_ESM.xlsx-Supplementary_Table_S1-Unnamed_8
Genes (152): DYNC1H1, COL1A1, CASK, PPP2R1A, TTC5, CEP290, PLA2G6, ATP8A2, SACS, SCN4A, EPG5, GNAO1, PTPN11, GLI3, PEX1, DNM1, ASXL3, IQSEC2, PPP2R5D, GABBR1, GRIN2A, MAF, MED13L, TBC1D24, FGD1, KCNQ2, CC2D2A, MECP2, PIK3R2, SLC6A1, HIVEP2, LAMC3, EEF1A2, TBCK, L1CAM, PPP1R21, POLR1C, TCTN2, AKT3, SETD5, GRIN2B, FLNA, TANGO2, CCND2, CNKSR2, MTHFR, KCNB1, COL4A2, CREBBP, WFS1, SCN1A, RAB11A, GNPAT, ADNP, CDKL5, TUBB2B, PPP2R5C, GJA1, PIK3CA, TNPO2, RYR1, SLC35A2, FLVCR1, SLC20A2, COL4A1, GABRG2, ATP1A3, PRRT2, TUBG1, ATP1A2, PHGDH, CSF1R, TRMT5, CACNA1A, NKX2-1, FIG4, PTEN, OTOG, CTNNB1, TUBB3, KCNK3, KIF11, SMPD4, TCF4, THOC2, KMT2E, FOXG1, TUBB, MTOR, PLP1, AHDC1, UBTF, CEP85L, MORC2, TMEM63B, EPRS1, MTSS2, ARF1, WDR37, ASPM, PQBP1, APTX, NPTX1, KIF1A, SPTAN1, CHD8, CDK8, TMEM63A, MEF2C, WDR45, MPV17, EIF2AK2, POLR3A, CLCN2, TMEM106B, SZT2, NUSAP1, RAC3, TUBA1A, ZNF335, SCN2A, SETD1B, HSD17B4, IBA57, SON, TBL1XR1, NEB, TUBB4A, SMC1A, PDHA1, ANKRD11, ARID1B, TUBB2A, NF1, HSD17B10, UBQLN2, SCN8A, CNOT3, PNPT1, KCNJ5, FGF14, DCX, WDR26, ITPR1, LCA5, ZMYND11, CLCN3, FAR1, CDH2, BCL11B, FOXP2, PIGS

Column: 41598_2024_75020_MOESM2_ESM.xlsx-Supplementary_Table_S2-containing_genes
Genes (32): HIC1, DIRAS1, TANGO2, CTNNB1, FLNA, SDCCAG8, GSTO1, LYPD6, ERCC8, MYO6, ZNF44, TYW1B, NPIPB15, TXNL1, CHL1, EPG5, DPP6, KCNQ2, SLCO4A1, PCDH19, CHRM3, SPN, ACOT7, GOLGA6L9, SAMD11, TCEAL1, BIK, METTL16, CASK, FOXG1, PRKAB2, RAB40A

Column: 41598_2024_75020_MOESM2_ESM.xlsx-Supplementary_Table_S2-Unnamed_10
Genes (26): QPRT, POM121, TNMD, NTSR1, ULK4, SMG6, TCEAL4, MCAT, CLEC18B, CNTN6, MMADHC, PAXIP1, SLC39A3, NDUFAF2, ZNF563, FMO5, PAFAH1B1, WDR7, MORF4L2, RPS17, GSTO2, IMPG1, FMN2, NOC2L, AKT3, HES2

Column: 41598_2024_75020_MOESM2_ESM.xlsx-Supplementary_Table_S2-Unnamed_11
Genes (24): GREM2, TCEAL3, ZBTB18, TRIM74, ESPN, CPEB1, TSPAN6, MRGBP, TSPO, ZNF442, SRR, TMEM31, HTR1B, TRAK1, BOD1L2, CHD1L, RND3, C16orf54, KLHL17, HTR5A, ITPRIP, CNTN4, GLG1, SGTA

Column: 41598_2024_75020_MOESM2_ESM.xlsx-Supplementary_Table_S2-Unnamed_12
Genes (23): SPDYE8, TTLL12, INSIG1, BCL9, TSR1, RBM43, THOP1, SRPX2, IL5RA, ZG16, OGFR, TNFRSF25, TCEAL1, ZNF799, MEI4, ST8SIA3, RFWD3, AP3B2, SPMIP3, PLEKHN1, CFAP58, PLP1, RGS7

Column: 41598_2024_75020_MOESM2_ESM.xlsx-Supplementary_Table_S2-Unnamed_13
Genes (23): ZNF554, COL9A3, RAB9B, SPDYE11, SCUBE1, SYTL4, SGSM2, IRAK1BP1, EN2, KIF22, PLEKHG5, SORCS3, MORF4L2, FSD2, PERM1, ADSS2, ONECUT2, MLKL, ZNF443, LOC128071544, TRNT1, FH, NMI

Column: 41598_2024_75020_MOESM2_ESM.xlsx-Supplementary_Table_S2-Unnamed_14
Genes (22): CSTF2, HES4, TMEM31, TCFL5, FA2H, CRBN, ZNF709, PHIP, KMO, WHAMM, ZNF555, MPPED1, TMSB15B, CATSPERE, CNPY1, MAZ, ACP6, NOL9, FECH, MNT, SPDYE9, TNFAIP6

Column: 41598_2024_75020_MOESM2_ESM.xlsx-Supplementary_Table_S2-Unnamed_15
Genes (22): NARS1, HOMER2, DESI2, RBM33, ZNF556, LRRN1, HMGN3, SPDYE10, OPN3, H2BW1, EFCAB6, ISG15, GJA5, WDR59, RIF1, DIDO1, PLP1, ZNF564, TAS1R1, METTL16, NOX1, PRRT2

Column: 41598_2024_75020_MOESM2_ESM.xlsx-Supplementary_Table_S2-Unnamed_16
Genes (22): GJA8, SHH, CHML, SULT4A1, GID8, ZBTB48, H2BW2, LCA5, XKRX, RAB9B, SETMAR, ZNF57, C1orf202, ZNF490, AGRN, PAFAH1B1, RAMAC, ZNRF1, NEB, PAGR1, NSUN5, ATP8B1

Column: 41598_2024_75020_MOESM2_ESM.xlsx-Supplementary_Table_S2-Unnamed_17
Genes (20): LDHD, C15orf40, COX20, RNF32, PNPLA5, RNF223, ARL5A, GPHRB, MVP, ARL13A, NEDD4L, ZNF791, SH3BGRL2, SLC17A9, SUMF1, CLUH, WDR64, ZNF77, KLHL21, TRIM50

Column: 41598_2024_75020_MOESM2_ESM.xlsx-Supplementary_Table_S2-Unnamed_18
Genes (20): NBPF11, PNPLA3, EXO1, FKBP6, LMBR1, BTBD1, CACNB4, PHF13, BHLHE23, TLE6, ALPK2, ELOVL4, TRMT2B, ITPR1, C1orf159, CCDC92B, MAN2B1, HNRNPU, CDIPT, ZFP1

Column: 41598_2024_75020_MOESM2_ESM.xlsx-Supplementary_Table_S2-Unnamed_19
Genes (20): CTRB2, STAM2, TLE2, THAP3, MALT1, RAP1GAP2, NOM1, TM6SF1, SEZ6L2, SAMM50, TMEM35A, BECN2, YTHDF1, DRC8, TTLL10, TTK, FZD9, PPIAL4G, BHLHE40, WDR83OS

Column: 41598_2024_75020_MOESM2_ESM.xlsx-Supplementary_Table_S2-Unnamed_20
Genes (19): CENPI, TLE5, MNX1, MAP1LC3C, BIRC7, TNFRSF18, ARL8B, CTRB1, FMNL2, OR1D5, WDR83, ZNF532, BCKDHB, KIF26B, PARVB, HDGFL3, ASPHD1, DNAJC11, BAZ1B

Column: 41598_2024_75020_MOESM2_ESM.xlsx-Supplementary_Table_S2-Unnamed_21
Genes (18): SEC11C, PRPF40A, OR1D2, UBE3C, SMYD3, GNA11, TNFRSF4, DHPS, PLD5, DRP2, EDEM1, BCAR1, NKAIN4, PARVG, KCTD13, CAMTA1, BCL7B, BNC1

Column: 41598_2024_75020_MOESM2_ESM.xlsx-Supplementary_Table_S2-Unnamed_22
Genes (16): GNG14, CEP170, TMEM219, TAF7L, SH3GL3, ARFGAP1, OR1G1, TBL2, GNA15, GRP, DNAJB6, SHISAL1, SDF4, ARL6IP6, CFDP1, VAMP3

Column: 41598_2024_75020_MOESM2_ESM.xlsx-Supplementary_Table_S2-Unnamed_23
Genes (16): TMEM170A, PTPRN2, TAOK2, RTL6, RPRM, OR1A2, TIMM8A, FBXW9, RAX, SDCCAG8, COL20A1, S1PR4, B3GALT6, ADAMTSL3, MLXIPL, PER3

Column: 41598_2024_75020_MOESM2_ESM.xlsx-Supplementary_Table_S2-Unnamed_24
Genes (15): CPLX4, UTS2, TNPO2, AKT3, CHST6, C1QTNF12, NCLN, OR1A1, NCAPG2, BTK, VPS37D, CHRNA4, HIRIP3, GALNT13, PRR5

Column: 41598_2024_75020_MOESM2_ESM.xlsx-Supplementary_Table_S2-Unnamed_25
Genes (15): ESYT2, INO80E, ZBTB18, TRIR, KCNJ3, OR3A2, CHST5, TNFRSF9, UBE2J2, ARHGAP8, LMAN1, DNAJC30, RPL36A, CELF5, KCNQ2

Column: 41598_2024_75020_MOESM2_ESM.xlsx-Supplementary_Table_S2-Unnamed_26
Genes (14): PARK7, EEF1A2, SCNN1D, BUD23, OR3A1, DOC2A, GET3, CCBE1, DYNC2I1, NFIC, TMEM231, PHF21B, GLA, SPMIP3

Column: 41598_2024_75020_MOESM2_ESM.xlsx-Supplementary_Table_S2-Unnamed_27
Genes (13): OR1R1, NUP50, BEST2, HNRNPH2, FIMP1, ACAP3, GABARAPL2, ADSS2, PPDPF, SMIM24, STX1A, PMAIP1, ERRFI1

Column: 41598_2024_75020_MOESM2_ESM.xlsx-Supplementary_Table_S2-Unnamed_28
Genes (13): OR1E1, ADAT1, MC4R, KIAA0930, ARMCX4, SLC45A1, PUSL1, CATSPERE, TLCD3B, SMIM44, ABHD11, HOOK2, PTK6

Column: 41598_2024_75020_MOESM2_ESM.xlsx-Supplementary_Table_S2-Unnamed_29
Genes (12): KARS1, OR3A3, INTS11, CLDN3, RERE, ARMCX1, DESI2, JUNB, UPK3A, LOC112694756, CDH20, DOHH

Column: 41598_2024_75020_MOESM2_ESM.xlsx-Supplementary_Table_S2-Unnamed_30
Genes (12): ARMCX6, CPTP, FZR1, OR1E2, SIRAL2, PRDX2, RNF152, ALDOA, C1orf202, ENO1, TERF2IP, CLDN4

Column: 41598_2024_75020_MOESM2_ESM.xlsx-Supplementary_Table_S2-Unnamed_31
Genes (12): TAS1R3, CA6, SMC1B, SPATA22, TEKTIP1, METTL27, PPP4C, ARMCX3, THSD8, COX20, PIGN, CPHXL2

Column: 41598_2024_75020_MOESM2_ESM.xlsx-Supplementary_Table_S2-Unnamed_32
Genes (12): TBX6, RNASEH2A, DVL1, RELCH, DUXB, MFSD12, TMEM270, HNRNPU, SLC2A7, ASPA, RIBC2, ARMCX2

Column: 41598_2024_75020_MOESM2_ESM.xlsx-Supplementary_Table_S2-Unnamed_33
Genes (12): TRPV3, ELN, FBLN1, CPHXL, ZMAT1, HMG20B, YPEL3, SLC2A5, TNFRSF11A, DRC8, RTBDN, MXRA8

Column: 41598_2024_75020_MOESM2_ESM.xlsx-Supplementary_Table_S2-Unnamed_34
Genes (12): CNTNAP4, GPR157, MAST1, TRPV1, LIMK1, GIPC3, KIF26B, ZCCHC2, TCEAL2, ATXN10, AURKAIP1, GDPD3

Column: 41598_2024_75020_MOESM2_ESM.xlsx-Supplementary_Table_S2-Unnamed_35
Genes (12): SHPK, EIF4H, PHLPP1, BEX5, TBXA2R, H6PD, MAPK3, WNT7B, SMYD3, MON1B, DNASE2, CCNL2

Column: 41598_2024_75020_MOESM2_ESM.xlsx-Supplementary_Table_S2-Unnamed_36
Genes (12): SPSB1, KLF1, MRPL20, CTNS, CORO1A, TFB2M, TCP11X1, BCL2, CACTIN, PPARA, SYCE1L, LAT2

Column: 41598_2024_75020_MOESM2_ESM.xlsx-Supplementary_Table_S2-Unnamed_37
Genes (11): PIP5K1C, CDPF1, KDSR, NXF2, SLC25A33, ADAMTS18, BOLA2B, CNST, GCDH, TAX1BP3, ANKRD65

Column: 41598_2024_75020_MOESM2_ESM.xlsx-Supplementary_Table_S2-Unnamed_38
Genes (11): NUDT7, NXF2B, SCCPDH, EMC6, VPS4B, SLX1A, PKDREJ, TJP3, TMEM278, TMEM201, SYCE2

Column: 41598_2024_75020_MOESM2_ESM.xlsx-Supplementary_Table_S2-Unnamed_39
Genes (10): P2RX5, TCP11X2, APBA3, FARSA, VAT1L, PIK3CD, VWA1, TTC38, AHCTF1, SERPINB5

Column: 41598_2024_75020_MOESM2_ESM.xlsx-Supplementary_Table_S2-Unnamed_40
Genes (10): ATAD3C, CLSTN1, ZNF695, TMSB15A, CLEC3A, ITGAE, GTSE1, MRPL54, SERPINB12, CALR

Column: 41598_2024_75020_MOESM2_ESM.xlsx-Supplementary_Table_S2-Unnamed_41
Genes (10): ZNF670, ATAD3B, SERPINB13, WWOX, RAD23A, HASPIN, ARMCX5, RAX2, TRMU, CTNNBIP1

Column: 41598_2024_75020_MOESM2_ESM.xlsx-Supplementary_Table_S2-Unnamed_42
Genes (10): SERPINB4, MAF, MATK, GPRASP1, NCBP3, GADD45GIP1, ZNF669, LZIC, CELSR1, ATAD3A

Column: 41598_2024_75020_MOESM2_ESM.xlsx-Supplementary_Table_S2-Unnamed_43
Genes (10): DYNLRB2, TMEM240, GRAMD4, DAND5, GPRASP2, CAMKK1, ZFR2, ZNF124, SERPINB3, NMNAT1

Column: 41598_2024_75020_MOESM2_ESM.xlsx-Supplementary_Table_S2-Unnamed_44
Genes (9): CERK, SSU72, P2RX1, GPRASP3, CDYL2, RBP7, NFIX, SERPINB11, ZNF496

Column: 41598_2024_75020_MOESM2_ESM.xlsx-Supplementary_Table_S2-Unnamed_45
Genes (9): UBE4B, TBC1D22A, RAB40AL, NLRP3, LYL1, SERPINB7, CMC2, FNDC10, ATP2A3

Column: 41598_2024_75020_MOESM2_ESM.xlsx-Supplementary_Table_S2-Unnamed_46
Genes (9): ZZEF1, TRMT1, MIB2, KIF1B, CENPN, OR2B11, BEX1, TAFA5, SERPINB2

Column: 41598_2024_75020_MOESM2_ESM.xlsx-Supplementary_Table_S2-Unnamed_47
Genes (8): CYB5D2, NACC1, ATMIN, NXF3, MMP23B, SERPINB10, BRD1, OR2C3

Column: 41598_2024_75020_MOESM2_ESM.xlsx-Supplementary_Table_S2-Unnamed_48
Genes (8): C16orf46, HMSD, ZBED4, CDK11B, STX10, ANKFY1, GCSAML, BEX4

Column: 41598_2024_75020_MOESM2_ESM.xlsx-Supplementary_Table_S2-Unnamed_49
Genes (8): OR2G2, GCSH, IER2, TCEAL8, SLC35E2B, ALG12, UBE2G1, SERPINB8

Column: 41598_2024_75020_MOESM2_ESM.xlsx-Supplementary_Table_S2-Unnamed_50
Genes (8): OR2G3, CDK11A, SPNS3, TCEAL5, CDH7, CACNA1A, BCO1, CRELD2

Column: 41598_2024_75020_MOESM2_ESM.xlsx-Supplementary_Table_S2-Unnamed_51
Genes (7): GAN, CDH19, NADK, OR14L1, PIM3, SPNS2, BEX2

Column: 41598_2024_75020_MOESM2_ESM.xlsx-Supplementary_Table_S2-Unnamed_52
Genes (7): CMIP, GNB1, MYBBP1A, OR13G1, IL17REL, DSEL, TCEAL7

Column: 41598_2024_75020_MOESM2_ESM.xlsx-Supplementary_Table_S2-Unnamed_53
Genes (7): TCEAL9, GGT6, TTLL8, PLCG2, TMX3, OR6F1, CALML6

Column: 41598_2024_75020_MOESM2_ESM.xlsx-Supplementary_Table_S2-Unnamed_54
Genes (7): SDR42E1, MLC1, TMEM52, OR14A2, CCDC102B, SMTNL2, BEX3

Column: 41598_2024_75020_MOESM2_ESM.xlsx-Supplementary_Table_S2-Unnamed_55
Genes (7): OR14K1, RAB40A, DOK6, MOV10L1, ALOX15, CFAP74, HSD17B2

Column: 41598_2024_75020_MOESM2_ESM.xlsx-Supplementary_Table_S2-Unnamed_56
Genes (7): OR1C1, CD226, PANX2, GABRD, PELP1, TCEAL4, MPHOSPH6

Column: 41598_2024_75020_MOESM2_ESM.xlsx-Supplementary_Table_S2-Unnamed_57
Genes (7): TCEAL3, OR14A16, TRABD, ARRB2, RTTN, CDH13, PRKCZ

Column: 41598_2024_75020_MOESM2_ESM.xlsx-Supplementary_Table_S2-Unnamed_58
Genes (7): SELENOO, OR11L1, SOCS6, TCEAL1, HSBP1, FAAP20, MED11

Column: 41598_2024_75020_MOESM2_ESM.xlsx-Supplementary_Table_S2-Unnamed_59
Genes (7): TRIM58, CXCL16, SKI, MLYCD, MORF4L2, TUBGCP6, CBLN2

Column: 41598_2024_75020_MOESM2_ESM.xlsx-Supplementary_Table_S2-Unnamed_60
Genes (7): TMEM31, HDAC10, MORN1, ZMYND15, OR2W3, OSGIN1, NETO1

Column: 41598_2024_75020_MOESM2_ESM.xlsx-Supplementary_Table_S2-Unnamed_61
Genes (7): TM4SF5, MAPK12, NECAB2, FBXO15, PLP1, RER1, OR2T8

Column: 41598_2024_75020_MOESM2_ESM.xlsx-Supplementary_Table_S2-Unnamed_62
Genes (7): MAPK11, OR2AJ1, RAB9B, VMO1, PEX10, SLC38A8, TIMM21

Column: 41598_2024_75020_MOESM2_ESM.xlsx-Supplementary_Table_S2-Unnamed_63
Genes (7): PLCH2, MBTPS1, GLTPD2, OR2L8, PLXNB2, CYB5A, TMSB15B

Column: 41598_2024_75020_MOESM2_ESM.xlsx-Supplementary_Table_S2-Unnamed_64
Genes (7): DENND6B, C18orf63, OR2AK2, PSMB6, PANK4, H2BW1, HSDL1

Column: 41598_2024_75020_MOESM2_ESM.xlsx-Supplementary_Table_S2-Unnamed_65
Genes (7): DNAAF1, C17orf114, DIPK1C, PPP6R2, H2BW2, HES5, OR2L5

Column: 41598_2024_75020_MOESM2_ESM.xlsx-Supplementary_Table_S2-Unnamed_66
Genes (7): TAF1C, TNFRSF14, SBF1, CNDP2, PLD2, TMSB15C, OR2L2

Column: 41598_2024_75020_MOESM2_ESM.xlsx-Supplementary_Table_S2-Unnamed_67
Genes (6): MINK1, OR2L3, CNDP1, ADM2, SLC25A53, ADAD2

Column: 41598_2024_75020_MOESM2_ESM.xlsx-Supplementary_Table_S2-Unnamed_68
Genes (6): OR2L13, ZNF407, KCNG4, MIOX, ZCCHC18, CHRNE

Column: 41598_2024_75020_MOESM2_ESM.xlsx-Supplementary_Table_S2-Unnamed_69
Genes (6): OR2M5, C17orf107, LMF2, WFDC1, PTGR3, FAM199X

Column: 41598_2024_75020_MOESM2_ESM.xlsx-Supplementary_Table_S2-Unnamed_70
Genes (6): GP1BA, ATP2C2, TSHZ1, OR2M2, NCAPH2, ESX1

Column: 41598_2024_75020_MOESM2_ESM.xlsx-Supplementary_Table_S2-Unnamed_71
Genes (6): OR2M3, MEAK7, SCO2, SLC25A11, SMIM21, IL1RAPL2

Column: 41598_2024_75020_MOESM2_ESM.xlsx-Supplementary_Table_S2-Unnamed_72
Genes (6): OR2M4, TEX13A, RNF167, COTL1, TYMP, ZNF516

Column: 41598_2024_75020_MOESM2_ESM.xlsx-Supplementary_Table_S2-Unnamed_73
Genes (6): OR2T33, CIMAP1B, ZNF236, NRK, PFN1, KLHL36

Column: 41598_2024_75020_MOESM2_ESM.xlsx-Supplementary_Table_S2-Unnamed_74
Genes (6): OR2T12, SERPINA7, USP10, ENO3, MBP, KLHDC7B

Column: 41598_2024_75020_MOESM2_ESM.xlsx-Supplementary_Table_S2-Unnamed_75
Genes (6): OR2M7, SPAG7, SYCE3, CRISPLD2, GALR1, PWWP3B

Column: 41598_2024_75020_MOESM2_ESM.xlsx-Supplementary_Table_S2-Unnamed_76
Genes (5): CAMTA2, RADX, OR14C36, ZDHHC7, CPT1B

Column: 41598_2024_75020_MOESM2_ESM.xlsx-Supplementary_Table_S2-Unnamed_77
Genes (5): OR2T4, CHKB, KIAA0513, INCA1, RNF128

Column: 41598_2024_75020_MOESM2_ESM.xlsx-Supplementary_Table_S2-Unnamed_78
Genes (5): TBC1D8B, CIBAR2, MAPK8IP2, KIF1C, OR2T6

Column: 41598_2024_75020_MOESM2_ESM.xlsx-Supplementary_Table_S2-Unnamed_79
Genes (5): OR2T1, RIPPLY1, GSE1, ARSA, SLC52A1

Column: 41598_2024_75020_MOESM2_ESM.xlsx-Supplementary_Table_S2-Unnamed_80
Genes (5): ZFP3, CLDN2, ACR, GINS2, OR2T2

Column: 41598_2024_75020_MOESM2_ESM.xlsx-Supplementary_Table_S2-Unnamed_81
Genes (5): ZNF232, MORC4, CLMB, RABL2B, OR2T3
